Paper: PMC6415956 (part 3 of 5)
Source: Rummagene, which extracts columns of genes from supplementary tables. Genes are given as human symbols even where the study used another organism, and not in the table's order.

Column: aau7887_Table_S1.xlsx-Table_S1_2_KO_D0_UP_diff-ID; aau7887_Table_S1.xlsx-Table_S1_2_KO_D0_UP_diff-gene_name
Caption: Table S1.1
Genes (205): ROR2, FLI1, SMAD3, EOMES, HES1, GDPD5, BMP4, BMP2, SOAT1, SPRY2, EDA2R, ILDR2, NME5, CREM, NME1, DLX1, AIMP2, FST, PREX1, GREM1, NKD1, CYP26B1, DLX2, NODAL, COL7A1, PITX2, FGF8, LTBR, ATOH8, CLCF1, ETV3, NR0B1, BTG2, KRT6A, ETV5, TNFAIP2, LGALS1, DMD, CREBL2, MAFF, NGFR, HLX, CPT1A, ID3, RGS19, HEY1, TAGLN, ODF2, MIXL1, TRIB3, EGR3, TGFB1, SDF4, ITGB5, MSX2, FOXK1, GATA4, TENM4, IFRD1, SEMA7A, WNT1, WNT9A, TRPM2, GATA3, IFI16, EPAS1, WNT5B, NKX6-1, ANP32B, SDK2, PDLIM7, GADD45B, AZI2, GLRX2, RARA, SPP1, ELK3, DUSP6, DUSP10, SMPD3, PMP22, DKK1, REST, SLC7A5, CD79B, ID2, MTOR, CCR7, ITGA3, WNT8A, CSK, PARP11, ITFG2, GATA6, SNAI2, EFNB1, ITPKB, MDFI, DHRS2, FADD, ZNF703, BOLL, DDIT3, SEMA6A, IL4R, EPHA2, ATF5, KAZALD1, HAND1, WNT3A, WNT3, TCF7, ZNF503, BLK, AMER1, ITGA5, PLAGL1, PIR, FGF10, CAV1, MSX1, TBX3, LGALS9, GPER1, WNT5A, LHX1, CCND1, HOXB4, ANGPT2, FOXB1, APOLD1, SFN, GDF3, SEMA3C, MEIS1, CDH2, ANLN, AMH, FOXC1, NPAP1, CCDC85B, CDX1, TBXT, PIK3R1, KRT8, SLC2A14, PTPN6, DCLK1, ATP7A, HOXB3, BMPER, CADM1, TLL2, LAMB1, CAPRIN2, DAB1, NANOG, MERTK, ANKRD1, A2M, KLF5, NKX2-5, TAGLN2, TBL1XR1, ZAP70, HOXB8, CMKLR1, C1QL4, TBX1, VIM, ZEB1, SOX17, WNT10B, MMP2, NOCT, RHOB, CDX2, SPATA6, WNT11, ITK, SLIT2, NHLH2, COL5A1, HMGA2, NR5A2, PRDM1, JAK2, EFNB2, HIVEP3, SPATA16, LRP4, FOXC2, CYFIP1, CDX4, SHB, ETV4, ANXA1, IHH, ITGA8, LGALS12, MEIS2, VAMP5, LEF1, CDK6, FZD2

Column: aau7887_Table_S1.xlsx-Table_S1_3_KO_D3_higher-ID
Caption: Table S1.1
Genes (2015): EBF4, NTN1, ZIC3, SLC27A4, VILL, TENM4, MGST2, NBEA, MATN3, SACK1D, LRFN1, TMEM88, CDA, SRGAP3, FANCF, MGAT3, FAM229B, CYP1A1, USH1C, MYOZ1, CLEC17A, RAD52, IMPDH2, CERCAM, ROBO2, SPATA6, OR52A1, NKX1-2, TDRKH, PARP11, NKX6-1, ATP1A2, CYP26C1, GBGT1, SELENBP1, GATA1, CCDC92, NBPF8, MYO3A, FBXL14, USH1G, POLM, AKR1C1, GAMT, C10orf105, CNKSR3, LOXL2, TENM2, OTUB2, SDF4, AP4M1, SH3RF2, DTWD2, RAB27A, GPX7, MAPRE3, TNFRSF19, GSTT2B, GPM6A, PPFIA4, IKZF2, DPCD, PIK3R6, ADAMTS6, LEFTY1, MEIS3, METTL23, ZNF185, EPB41L3, NRM, CASP10, PRKG1, APBA2, KDM4D, PLAGL1, GHDC, WDR31, DNAAF9, SOX18, FOXA2, COL4A5, SMUG1, IFT88, EMG1, PLGRKT, SERPINA1, PALS2, POU3F1, PNMA8A, HSD11B1L, IRX3, PGF, ASB5, GDPD2, HS1BP3, PHETA2, MOK, TMPRSS11E, ZNF77, GEMIN8, RMI2, GGACT, RPL7A, ASRGL1, GLI3, GMPPB, ETNPPL, ADAM19, PARP3, H3C11, FAM89A, ADGRL4, IFT70A, CDC42EP5, C3, IMPA2, HTR1D, MCC, BAHCC1, GREM1, LEF1, SSBP4, TBC1D31, SLC47A1, XKRX, DOCK8, DEPDC4, SOD3, PIGB, HMG20B, SDHAF4, CNTNAP1, TTC3, PRX, ADAMTS13, POMC, CLMN, SRD5A3, NEK9, PREP, NXPH3, EPPIN, LHX2, HDAC6, AARD, RPUSD3, KLHL27, LAMB1, AGPAT4, EML2, FZD10, MMAB, DLGAP1, PDYN, ACY1, P2RY2, REL, MMP2, VSTM2B, ABCD1, MANSC1, NFAM1, AOX1, SFI1, RAB3A, CXCL14, CLEC3A, DEMA1, GK, ENPP2, TMC6, AXIN2, DFFA, SP4, KIF1B, PWWP3A, HRC, KCP, ITGA5, ABCB4, MRI1, PLIN5, STK32A, CUL9, CHI3L1, TNFRSF1B, PSTPIP2, NXN, COQ10A, NIPSNAP1, MXRA8, CSMD3, HDHD3, ZBED8, FGFBP3, FGF17, CCDC148, SLC35E2B, BGN, FOXS1, FKBP7, HYAL1, TNNC1, HLA-DRB1, POFUT3, CUBN, HOXB2, ADAMTS14, GMPR, PLA2G3, FADD, RTL8B, DLGAP2, DZANK1, FUT8, SCN4B, CPTP, MIXL1, HEXD, IFI6, KCNB1, TSPAN9, RNFT2, PLA2G6, DBP, KCNG1, MKNK1, TRIP10, BLACAT1, DUSP26, VAT1L, GIP, OCEL1, C15orf62, FRY, RGS9, CBX7, RGS12, PAN2, B3GALT6, DLEU7, QRFPR, ARMH4, NAA80, DNAAF3, NRG3, HES3, ABCG2, OXLD1, WFS1, PTPDC1, NBPF26, BST2, TRAPPC9, TSHZ1, AK9, FAAP20, COMT, KCNN1, ATP1B3, ADAMTS7, COL9A2, GNG11, TRDMT1, NUDT7, SEPTIN5, VASH1, CDX2, DKK4, IFIT1, VWF, C1R, RAB37, IGFBP5, ARHGEF25, ZC3H10, HTRA2, SERAC1, C5AR1, SULF1, DUSP19, LAPTM5, TMEM98, FAT1, SLC16A13, GLB1L, SDF2L1, RNF207, RPRML, VAMP8, HHLA1, ZNF792, TMEM179B, CHD7, ASTN1, HSD17B7, HSD17B14, TRABD2A, IGFBP7, TDRD7, WNT3A, TLR3, ENDOG, KANK4, ABCC4, ERC1, KBTBD7, RNASEL, RAC2, TAGLN3, RBL1, ANOS1, PAQR9, CDH12, CLSTN3, WNT3, TMEM52, EXTL1, GXYLT2, EPOP, CLEC11A, RASAL3, PLXDC1, CD22, EIF4E1B, ABI2, TFPI, ZNF391, GPR153, DDX60, TAS2R31, GPR20, DUT, RNF157, PRELID2, ZNF503, MAML3, SOX17, GMNC, CPVL, PCDH12, CEP112, SOX1, SLC33A2, PDIK1L, COPS7A, SIAE, PLVAP, MAP3K4, IMMP1L, LSM11, ZCCHC24, RHOU, WNT4, TRMT9B, HACE1, APOLD1, FBXO43, KEL, SLC5A3, NOTUM, LRRN2, RERG, RASL12, SYDE1, HLA-DQB1, ZBTB38, TMEM119, DYNC1I1, ZIC2, SPATA31H1, ST6GALNAC6, GALP, ZNF70, SLC12A8, PRIMPOL, PRKDC, HPD, PTK7, DCX, ADAMTS20, MYLK, RGS16, GREB1, APLP1, LHX1, ZNF516, KCNC4, SEMA3G, ANKRD65, CAMKK1, NRCAM, C22orf15, SULT4A1, ZNF747, PRTG, ARK2C, HADH, IRX1, GCGR, TSPAN13, NCALD, CD82, VAMP5, ANKRD18B, IFIT2, ACKR5, KCNA5, ZEB2, TIFA, THEM6, EFCC1, FZD2, SERPINB1, RHOBTB3, C2orf80, TMEM266, GNB4, NT5DC2, GNAI1, PKD1L2, POTEC, FOXB1, LIN7A, ADAM11, CD9, FHIP2B, C1QTNF6, RHBG, C1orf174, FZD9, NLRP4, TMEM177, NIPAL4, ARHGAP40, NBPF15, NDNF, ALDH3A2, MAGEB3, MAP2, XKR5, ERICH2, IFT140, B3GAT3, KCNJ3, CA12, NT5DC1, EFHD1, PHLDB2, MINAR1, SLC6A1, ELN, COQ5, MGAT5, C1orf167, GALNT8, CRABP2, MCF2L, LRP4, TFR2, DUSP18, SULT1C2, C20orf96, MAOA, NME5, ZBTB8B, SERPINA5, RGS3, ARRB1, LGALS1, EDNRA, DMD, ACCS, RNF19A, CYB5A, GPC2, CLCN4, ABCA2, RGL4, SIDT2, EPHB1, EMILIN3, ZNF816, ELOVL5, CHST6, LRFN5, LRRC55, YBX2, SLIT1, SGSM3, GREB1L, SFRP2, LRFN3, POM121L2, PTPN13, TRAF5, BTN3A1, KLHDC9, F2R, VPREB3, PCDHGC4, GSG1L, TCHP, DHX58, ARSL, P2RY1, SLC25A10, LGI4, LIX1L, FAT2, IKBKE, PPP1R3E, CRIP3, THRA, RDM1, EFNB1, NRG1, ITGA8, CSF1, NCR1, SIPA1, ODAD2, CENPVL3, IL1RAPL1, CREG1, SLC9A9, GRB14, IFT43, ANKRD1, NOXA1, BNIP3, LRRC36, QTMAN, HSDL1, CYP26B1, ROR1, MAPK4, SPRY1, FOLR1, ZNF578, XPNPEP2, SLC29A4, CDH6, STOM, TRADD, EFCAB11, ZNF808, ARHGAP19, DEPP1, SOBP, ARHGAP29, ARL4D, MDGA1, DACH1, IFIT5, WDR27, PRDM1, KCNQ5, TUBB2B, PLCB2, SNX22, HSPG2, FSD1, ANGPTL6, PAQR6, PTCH1, PDE11A, TKFC, NEURL1B, CCDC32, TAFAZZIN, RXRG, HYDIN, TRAF1, CD40, CHAD, EDNRB, SIRT4, RHNO1, EMILIN1, TNFRSF11B, MPZL1, TMEM67, PIEZO2, RNF180, SMIM32, SKAP2, TMEM272, ADAMTSL2, ONECUT1, MEGF6, MIB2, LAMC3, TRPC3, C4orf50, FHOD3, TBC1D24, GDF3, CRABP1, GALNT10, BSND, MCF2L2, H1-3, NPAP1, PHF13, RADIL, UBXN10, PDGFRB, LMTK1, BBS9, SOST, GAD1, D2HGDH, LYRM7, SMARCD3, DMTN, PDE4A, MAPDA, NLRX1, EOMES, PLOD1, TMEM8B, ST8SIA2, PYGO1, RSAD1, LZTS1, RASA4, PHB2, CHRNA5, GGT1, ITGA2B, ATP1A4, TTLL3, ADGRD2, MAD2L2, GNAZ, PER3, ATP2B2, SHANK1, KHK, KIF21B, IL2RB, FBLN1, APLNR, TIGIT, CLCN2, NUDT2, JPH2, TMEM161A, TMEM44, NFASC, PAX3, CDC25B, SPACA9, EPDR1, NPHP1, NTN5, OTOG, RBP1, BMP7, FZD3, NPPB, CCDC191, SLC1A1, PAPLN, ENTPD1, MBNL2, CDK5RAP3, TGIF2, TCIRG1, CACNA1G, TMEM45A, SLC13A3, ARHGEF39, PPP1R3B, PEX10, LRRK1, CCND1, ANXA6, LIPA, H3C7, SLC17A9, IQSEC3, FRMD4B, POU3F2, IGSF3, NWD2, CD4, AGTRAP, ZNF385A, IL11RA, TMEM229A, SERGEF, PCYOX1L, TMEM74, KIAA1755, ATP7A, DOK1, RNF144A, CFAP74, GPR19, LRRC17, TERT, KCNA2, ARHGAP6, UGGT1, ASB13, JOSD2, ZNF438, SLC19A3, MYCL, KCNK10, OSBPL6, CER1, TMEM132C, GATA6, NOTCH2, SCN2B, DMXL2, EML1, WNT8B, TMEM92, FIGNL2, LPIN3, GALNT17, LRP6, TLR5, NDUFAF3, CHP2, NRTN, RFX2, MLH3, MMP17, NIN, ETNK2, FSTL3, LRRIQ1, ADIPOR2, FDX1, TMEM218, EMP2, DNAH8, GRAMD1C, SPMIP8, SLC35F1, C5orf63, FST, NECAB3, AMOTL1, DYRK3, LYNX1, TTLL7, PAGR1, KICS2, ZNF423, HSPA12A, HOXA2, TNFRSF9, DNAH6, ATG16L2, TSPAN15, ZFAND4, CCDC28B, HERC3, BMP5, ATP5MC2, UBE4B, TMC8, LZTR1, ATG9B, NTHL1, TRPV4, GSTM2, HSH2D, TIAM1, CORO2A, DSEL, ETV6, GAL, METTL25B, FIBP, SHISAL2B, C1QTNF4, DRD1, ACVRL1, TAMALIN, ACAP3, CDON, RCBTB1, CYB5R5, USP3, HPSE2, ST6GALNAC4, ROR2, SELENOP, FGF4, SIGLEC10, SAMD5, ANKRD9, MSRB3, DPYSL5, SAMD13, PPFIA3, WDR76, CD99L2, ZNF285, HPS4, HTR3A, NTNG2, RPS25, GNG7, AK8, SP7, CCBE1, THEMIS2, WASF3, SSC4D, BMPER, LRRC45, ANPEP, STX2, CDH7, FAM131A, HPDL, ZEB1, CCDC177, TMEM82, SBK2, KCNAB3, SPOCK1, MYL10, CBR1, NPAS3, HS3ST6, CLEC4D, WDTC1, CPN1, CCDC61, B9D1, PLA2G7, ISM1, APOBEC3G, ST6GALNAC3, FBXO15, DMRTB1, PLCG2, SLC16A3, RNASEH2C, CHRNA3, RASSF4, ACBD7, IL6R, PPOX, CPE, ADAMTS19, RD3, BCORL1, IGLON5, FSCN1, SEMA4F, RASAL1, PCOLCE2, ANO2, CST3, SLC5A5, DNAH3, USP30, NPR2, MRO, TRPV3, WLS, FAM114A2, FAM162A, GDF10, TKTL1, CUEDC2, H6PD, RAB42, IFITM1, BTN3A2, FBXL13, PIK3R1, ADAM33, RERE, TM7SF2, DSC3, HAUS4, CALML6, NTF3, MBNL3, POC1A, KCNE5, GSTM3, YAF2, MESP1, GAL3ST1, LPAR6, STYK1, C19orf84, CDCA4, SLC67A1, NLRP2, GYG2, PLTP, NCCRP1, MARCKS, SMTNL2, PYROXD2, JAK3, MEGF9, SEMA3E, PSD3, CACNA1I, RNF43, FGD3, NOS2, GPC3, LOC400499, KCNJ4, GINS2, DHFR2, SLC29A2, DOCK1, EFR3B, KIT, ARHGAP28, FGF23, CEMIP2, TSKS, CAMKK2, CHCHD10, PTPN5, COL9A1, MYL4, CAMTA1, PHOX2A, PPM1J, ARL11, EBI3, IGSF11, BARHL1, GNAL, NR1H3, CD93, FAM110D, RRAS, CYP11A1, CFAP300, UCP2, TMEM121, TBXA2R, LRRC4B, ANKRD46, LRRC15, ZNF658, KCTD14, PLA2R1, STOX1, TRPV2, TNFSF9, ESPNL, TTC33, GOLGA6L7, SANBR, CCDC144A, LHFPL6, PPP1R14C, DLC1, TBXT, BOC, LENG9, LDHB, ASIC1, MAP4K1, CHRDL1, MORN1, INSYN2B, CA14, PEX14, ARL2, FGF19, PRRT3, GRID2IP, CRYBB1, GATM, TMEM231, SETBP1, GRAMD4, RUMY2, AKR1C2, C4orf33, PITX2, CDH8, SATB2, AGMO, SLC37A4, NIPSNAP3A, WNT1, PCDHA9, LRRC56, C3orf18, FAIM2, RECK, CIBAR2, SPSB4, SCUBE3, PMEL, VSTM2L, PREX1, RAI1, MISO1, CLSTN2, EXOC3L1, ALPK2, RAB40A, EPHB3, CADM1, NCAPD2, MDFIC, FKBP9, CDCA7L, IGDCC4, IGSF1, RIN2, CD19, TCN2, NLGN1, FOXC1, LTBP4, LRP2, OSBPL5, SDK2, CCDC159, GFRA2, RARB, GNGT1, STARD13, IER3, KASH5, ZFHX3, SCN4A, PCDHA5, NR5A2, PPP1R3C, GAA, SULT2B1, LEFTY2, PRELP, IL12RB1, CRELD1, DKK1, MAMSTR, SKIDA1, RNF215, SERPINE2, ZIC1, LGI1, PREX2, TMEM51, PEX5, PWWP3B, SKI, FHAD1, ALPK3, NFU1, SCAND3, CDH20, SP5, RGS5, P3H3, H2BC7, CCND3, SLC25A35, EOGT, PLXNA2, CACNB3, ZNF524, PKN3, FNDC5, WFIKKN1, TIGD6, SEMA3C, MYEOV, PTH1R, CLPB, P4HA1, PLAC1, AKAP6, STARD8, SLC6A16, MVK, ERCC2, CROCC, PCED1A, STUM, MPST, SLC27A1, CD248, PNLIPRP2, ALKBH7, LAMA1, SYT15, CCDC77, NAGA, RASL11B, ARHGAP4, PCDHGC3, SP8, ATOH8, COL16A1, PGM5, GANC, EFS, GVQW3, DEF6, PLA2G4A, GPR157, ST6GALNAC5, FRMD3, CREB3L3, CLEC1A, PKDCC, LAG3, MVB12B, SYT13, CELSR1, H2BC13, NCAM1, RCN3, PPP1R9B, REEP2, LRRIQ3, EYA4, SH3PXD2A, SLC29A1, ZNF536, DISC1, ASB18, MVB12A, CD79B, FAM227A, CFAP144, IL17RD, ISLR, DAAM2, FMO4, GAS2L3, CABLES2, RAB36, FGF3, P2RX6, TAS2R5, STAP2, GEMIN6, CCDC88B, DFFB, C12orf60, PIR, IER5L, LDB2, INMT, COL13A1, NKD2, KCNAB2, ARHGAP22, NFATC4, GYS1, TECPR1, SLC2A4, DDX50, PAX7, OLFM3, GIPC3, YPEL1, GUCY1B1, DAND5, FTCDNL1, ZNF600, JCAD, RNF122, PCSK1, MYH14, HSD17B8, DLEC1, RNF175, C16orf95, RAB20, TTLL1, TTYH2, SRSF12, TAS2R19, TARBP1, MACROH2A2, SEPTIN4, WDR86, TGM2, CSAD, HAS2, SLC1A2, HHIPL1, SH3PXD2B, CCDC124, DISP3, RGMB, CEP126, NOTCH3, SBK3, TMT1B, ABHD6, EFEMP2, POU6F2, ZNF563, MAPK11, RINL, SREBF1, SEMA5B, TTC21A, NRXN3, MPP2, USHBP1, PUSL1, ITPR1, CLYBL, PSAPL1, TSPAN14, LSM6, TBC1D2, OGDHL, FSD1L, TLN2, ARMC9, TIPE1, CMTM8, FAM163B, MYMX, ZSCAN23, MAGEB17, KIAA1586, IDH2, RNF152, SLC25A48, CLDN11, RASGEF1C, SALL1, IZUMO2, HLA-DMA, ENGASE, MAPK3, EPOR, IL10RB, TNFRSF10C, MAN2C1, GALNT16, HYKK, LPIN1, MLLT6, SLCO1A2, ENO1, MTOR, PIDD1, ULK2, APCDD1, PAMR1, TBL1Y, CCDC180, ERGIC1, ZNF485, PCDHGB7, SPAG4, OXSM, MEIS2, ELAVL4, NANOS1, LGALS3BP, UGT3A1, SLFN13, POLL, DRC10, RCOR2, CCR7, SOAT1, FMN1, RALGDS, SP6, GPR142, SOX5, EMX2, MST1R, COLEC12, GPR85, MN1, PYCR3, ABCA4, SCML1, NPHP4, PTGES, NUDT10, LRRC28, ERMARD, PCLAF, SSTR2, NADK2, AHRR, NSD2, COLGALT1, COX6B1, GLRX, EPHA4, GBX2, PAX2, GAS1, IRX2, RHEBL1, PALD1, CCDC160, CLEC10A, GUCA1A, PLCD1, FCHSD2, CNTNAP3B, NR0B1, PRRX1, FLRT3, ATRN, COL5A1, TTC28, IQGAP2, GPC6, ADSS1, DNAL4, SLIT2, AMIGO2, PTGES3L, MIF4GD, IRAK3, RTN4RL1, MSH5, ENTREP2, PIK3C2B, TMEM35A, DPH6, WNT10A, ACTN3, MIMS2, LRRC20, PAX5, SH3KBP1, WNT5B, TRPM2, LAMTOR4, ADRB2, FGFR4, ADGRE5, CDK10, A2M, IFITM3, DALRD3, DYNC2I2, TOP2A, TNFSF15, S1PR5, PSKH2, PKNOX2, ZNF518B, THNSL1, MSX1, CFAP57, MAP2K6, DVL1, ADGRV1, FAM178B, HEYL, PCBP4, DGLUCY, RCSD1, HMOX1, SPATA7, FCHO1, ESRRG, FRZB, CCDC167, FOXJ2, ARPIN, CSMD1, RSPO3, MLLT3, HFE, SCRN2, ANKRD6, SERP2, COPG2, ACADSB, SLC40A1, RAB23, ZNF343, IQCK, PLEKHB1, RPA3, GNB1, NLGN2, CNTRL, SLC25A37, BCAS4, EYA1, PADI3, RGL1, GNE, SPC24, PCDH8, DLK1, SYNE2, STIM1, SHISA4, SLC38A4, CAMKV, FRMPD4, ARHGEF40, PIGQ, FBLN7, CNNM4, ATP2B1, ARHGAP25, RBMS3, TINF2, AK7, EPHB2, FEZ1, BTBD3, CHRD, CGRRF1, IFITM2, MYL7, HDAC11, KLHL17, GJA5, TNC, NR6A1, CCDC9B, NTF4, IFT70B, PCED1B, H2BC14, BCL6B, SMIM43, C5, DNAAF10, CHST7, HEBP1, COL3A1, F10, HACL2, SEC14L4, SASH1, LNP1, TPST2, SCN3A, SLC52A3, CCDC57, CDH9, ZHX3, H1-0, PFKM, CDKN3, TSPOAP1, CASZ1, MYO3B, ECHDC2, WNT8A, HOXA1, NKD1, SEMA5A, FGF6, SLC39A8, TUBA1B, PRMT8, ASPNAT, TMEM107, MEIS1, MRC2, SULT1A1, TMEM201, KCNJ10, CNTFR, OPRK1, DCP1B, EPHA7, ZNF385C, ANKMY2, ECE1, HS6ST2, CST1, ATP8A1, ST8SIA1, CHRFAM7A, E2F2, CENPA, RPH3A, HES6, ART5, PXK, RASA4B, MEOX1, PANK4, CLEC2D, TAFA3, EVX1, KCNN3, WHRN, RHPN1, MAST3, SORCS2, TST, PCDHGA11, CITED2, P2RX3, ZAP70, DPF3, ILDR2, ACOT12, GATA4, HMCN1, KIAA1549, IFNAR2, HLA-DMB, CALCR, IP6K3, ALG12, GAS7, SHF, AOC1, DCBLD1, TMEM74B, PLEKHG4, GRIK4, ZNF775, SORCS3, FIGNL1, FGGY, ITGAX, SLC38A3, CBLC, TRPM4, TGFBR1, MAP4K2, A4GALT, TMEM169, PIGBOS1, SYT3, PCDHA7, HIF3A, GRHPR, STON1, FABP7, CHAF1B, ARL4C, SPATA16, KIF26B, SRCIN1, DACT1, TANC1, KNTC1, NPFFR2, SLC26A2, FAM53A, TCF15, KLHDC8B, ADRA2C, MAP3K6, DRAXIN, TNFRSF13B, ZNF514, DAB1, CLDN19, EGFLAM, TBX6, FREM1, PDK1, ZDHHC8, ENG, GAS2L1, M1AP, MGMT, MECOM, C6orf141, BMF, C1orf74, CAMK1G, SLX4, SLC39A11, IGDCC3, NTAQ1, FAM184A, BTAF1, DCXR, SGSM1, SCARA3, ADGRE2, SLC1A3, FAT4, PARK7, RENBP, RAP1GAP, NRROS, STAT6, VSIG10L, PHOSPHO1, CELF5, AMDHD2, NPTX2, CSRNP3, PCDHA8, PRICKLE1, KIAA0513, ATR, IL12RB2, SLC34A2, DHRS7, SEMA6C, GXYLT1, RAB3IL1, NODAL, KLHL13, PURG, ASPHD2, ATP7B, PCDH10, RAB29, FPGT, FADS1, INPP4B, ZNF618, SYNE3, LPAR4, COLGALT2, TMSB15A, ACRBP, EYA2, PRXL2A, SEMA3A, NEIL3, DTX4, AHDC1, CRACR2A, LOXL1, MPHOSPH9, FZD1, MEIOB, C14orf93, ABCC1, NRP2, PPP2R2C, QPCT, JAKMIP1, ACOT4, IQSEC1, EFNA2, JMJD7-PLA2G4B, ERVMER34-1, CRYBA4, CNTNAP2, C14orf132, PCYT1B, RGMA, PIERCE1, KIF13B, INKA1, LOXL3, ANO3, PC, ACAD10, CA2, SUSD3, BBS12, CLPSL1, TAC3, TTLL6, ARHGEF15, TRIL, ACSF2, ACTA2, DCLK2, LDHD, CLSTN1, CMBL, CACNA1E, SYT12, NR2F1, GALK1, S100A4, MATCAP2, MMEL1, IRF8, NIT1, ZBTB16, ARFGAP3, PRKCB, STRA6, RBP7, KLF15, SDK1, COMMD8, ZNF555, SCNN1D, NFE2, RIMS3, FKBP5, ARAP1, USP2, APOBEC3H, ABHD10, LRIG3, CAPN11, NCAN, ZNF25, SLITRK5, ST3GAL3, TMIE, NDE1, PLEKHG6, PRRT2, BDKRB2, ZNF483, SEMA3B, AMPH, AGAP2, BLOC1S5, LYPD6, TNS4, NEDD9, SRRM3, PCDHGB6, WSCD2, TFAP2A, SLC25A27, SCARA5, CHD9NB, ZYG11A, FLT4, ACSM3, AGRN, GPRIN2, SYNGR1, CLCNKB, SCARF1, TMEM219, TFAP2B, ZDHHC4, SUFU, ZSCAN20, BORCS5, ADORA1, GLYATL1, EVL, CTNNBIP1, DES, LMX1B, COL6A3, CRB2, DCDC1, SLC8A2, HS3ST1, WRAP73, H4C3, PTMS, HLA-DOA, PLPP7, CTIF, GCAT, LHPP, AP3M2, FGF8, EMID1, TEX19, EML3, WDR19, SYNE1, JAG2, CPXM1, NCKAP5, PLCXD2, EGR2, SST, FRRS1, SLC25A1, BBS2, FBLN2, BTBD17, ALS2CL, GRIN2A, GSC, FITM2, SCUBE1, MAP1LC3C, PPP1R16A, GABRB2, PNPLA3, TEKT3, ACOT11, LRRN3, RFX4, FOXB2, CACNA1S, STOML1, CHST11, EFHC2, TMEM65, ALPL, GPR162, CDH11, SH3GLB2, CRYBG2, HSD17B11, PAQR8, ZHX2, SLC12A5, MAPK10, DCC, SARDH, TMEM14A, ZMAT5, RCCD1, HOXB3, RAB17, SOX9, PLPPR3, PRSS57, PXYLP1, NOS3, FOXRED2, TBC1D9, RIMBP2, CCPG1, PLEKHH2, MYO7A, MYBPC1, BRINP3, PZP, TMEM120A, GET1, YAP1, CCDC24, SEMA3F, GRIN3B, CBLN1, C16orf89, STYXL2, OGDH, ZNF576, SLIT3, NOTCH1, NUP62, COL2A1, TMEM63C, CYP4F22, VCAM1, PGM1, TGFA, OLFML2A, APBB3, CFAP92, MSX2, PLA2G2A, PNPO, CREBL2, TUBGCP5, MYT1, ATG4C, ATP5MC1, OLFML2B, NRGN, FOXK1, NHS, ISYNA1, MNX1, ZNF440, FAM53B, NHLH2, FBF1, SDSL, GALT, ARHGAP45, PCDHGA10, FUZ, RHBDF1, STARD9, IRAK1BP1, GCA, PLEKHA8, TUBGCP6, RBKS, GSN, SOX8, NPHP3, PHYHIP, FANCL, FASN, PRKCA, ZNF521, KCNH2, PRXL2B, CDH10, C11orf87, SEZ6L, TSPAN18, NOD2, LRRC10B, TMEM170B, TSPAN12, MTHFR, REX1BD, PRKCZ, PARD6G, POMGNT1, ARHGAP24, LIX1, ZFP82, SULT1C4, SLC2A3, HILPDA, THPO, BBS5, PRR14, TCEAL7, CDX1, HAS3, KCNQ4, SCARB1, EPHA8, C1orf54, HOXB1, TTC29, IFFO1, THSD4, COL4A6, CMKLR1, SLC35G1, CELSR2, PPARGC1A, LRRC32, TGFBR3, ATP8B3, TTYH3, MAP2K5, PTCD2, LRRC34, TMEM123, FAM110B, THNSL2, OSGEPL1, CHL1, MYOM3, MGAT4A, NAALAD2, LHX5, SLC8B1, MYORG, TMEM37, ARHGEF17, GSTA4, PCDHA3, MERTK, PITPNM2, PGGHG, MMUT, PXMP4, UNC5C, RAD51C, CENPM, RASL10B, FHIT, MAOB, PRRT4, CYP39A1, HNRNPCL1, INTS2, MIIP, ALX4, FIBCD1, CFAP91, RGS14, EGFL7, FAM234B, COL1A2, ENO2, IKZF1, DHRS13, ZNF280A, FBN1, NEBL, STOX2, KIF19, GPSM2, OTULINL, CFAP20DC, PABPC4L, PTPRS, GPCPD1, CHST9, MYO15A, ELFN1, CCNL2, TSGA10IP, SLC2A1, B4GALNT3, SPICE1, ACBD4, C6orf118, CNTNAP4, CDK18, SMOC1, IL32, ZFHX4, SEC31B, DNM1, GFY
